Paper: PMC5069938
Gene lists read by software from the paper's tables and supplementary files (Rummagene). Names were converted to human gene symbols, whatever the organism studied; row order is not kept.

Column: 13223_2016_158_MOESM1_ESM.docx-0-Gene_alias
Genes (50): TSLP, CRLF2, ACTL9, TLR2, IL4, KIF3A, IL10RA, ELOVL5, LAMC2, IL12A, LCE1C, CYP27A1, CD14, IL18, IL9R, TGM5, FCER1A, VDR, NPSR1, FADS1, HNMT, GSTT1, VEGFB, LAMA3, IL6R, IL10, GSTM1, FLG2, SPRR3, LAMB3, FLT4, OVOL1, LCE3C, IL6, IFNGR1, TIRAP, CCL22, IL17A, LELP1, FADS2, STAT6, HRNR, TGM3, SPINK5, IL13, IL9, FLG, HRH4, DEFB1, IL31
